Gene lists read by software from the paper's tables and supplementary files (Rummagene). Names were converted to human gene symbols, whatever the organism studied; row order is not kept.

Genes (16): BST2, CD63, CST3, EPCAM, FOLR1, HLA-A, HLA-B, HLA-C, HLA-E, S100A1, S100A13, SERINC2, SLPI, TIMP1, TMEM59, WFDC2
Column: 41467_2023_39985_MOESM1_ESM.pdf-0-ATP6V0B_site
Caption: library size batch effect by down sampling reads in subsets of cells (Supplementary Fig. **1A–E**)  Supplementary Information

Genes (7): CXCL9, HPGDS, KIT, LEMD1, NNMT, PLCG2, SLC40A1
Column: 41467_2023_39985_MOESM1_ESM.pdf-0-Unnamed_1
Caption: library size batch effect by down sampling reads in subsets of cells (Supplementary Fig. **1A–E**)  Supplementary Information

Genes (5): CD2, CD79A, CD79B, IL32, MZB1
Column: 41467_2023_Article_39985.pdf-3-CD39E_9_

Genes (13): GBP1, IFIT1, IFIT2, IFITM3, IRF7, ISG15, LY6E, MX1, OAS1, OASL, RSAD2, SAMD9L, TNFSF10
Column: 41467_2023_Article_39985.pdf-8-Unnamed_1

Genes (13): CPE, CRABP2, FDFT1, GAGE13, HSPA1A, KIF1A, MYC, SPATS2L, SQLE, TCAF1, TNIK, VCX, ZNF503
Column: 41467_2023_Article_39985.pdf-12-Unnamed_1

Genes (20): ARF5, BARX1, BOC, DNM3, EPCAM, GAGE2A, H1-0, HMGCS1, ID1, ID2, ID3, KDM3A, MSMO1, PTN, SPINT2, SYCP2, TUBB2A, TXNIP, ZFHX3, ZNF503
Column: 41467_2023_Article_39985.pdf-13-Unnamed_8

Genes (30): ADGRG2, BARX1, CDK14, CRABP2, CXCR4, GAGE13, GCK, GFRA1, ID1, ID2, ID3, KCNMA1, KIF1A, LMO7, LSR, LY6H, MAL2, MCOLN3, NEUROG2, PITX1, POMC, QPCT, RGS7, SAMD11, SAP25, SOHLH1, SPINT2, SYCP2, SYK, TDRD12
Column: 41467_2023_39985_MOESM3_ESM.xlsx-Figure_6-Unnamed_8

Genes (31): ACTB, ATP5MC2, C1QBP, CD24, CDC123, DCAF13, EIF3E, FKBP4, GAGE13, GAPDH, HMGA1, LDHB, MGST1, MRPL51, NME4, NPM1, PABPC1, PFDN2, PFN1, PHB2, POLR2K, PPIF, PSMB5, RANBP1, RPF2, RPL30, SSR2, STRAP, TPT1, UBE2N, YBX3
Column: 41467_2023_39985_MOESM3_ESM.xlsx-Figure_6-Unnamed_11

Genes (11): ANXA1, BANK1, CCL5, CD3D, CD74, CD79A, CD8B, GZMA, GZMK, KLRB1, MS4A1
Column: 41467_2023_39985_MOESM3_ESM.xlsx-Supp_Figure_1-Supplemental_Figure_1A; 41467_2023_39985_MOESM3_ESM.xlsx-Supp_Figure_1-Unnamed_4

Genes (11): ANXA1, BANK1, CCL5, CD3E, CD74, CD79A, CD8A, CD8B, GZMK, KLRB1, MS4A1
Column: 41467_2023_39985_MOESM3_ESM.xlsx-Supp_Figure_1-Supplemental_Figure_1C; 41467_2023_39985_MOESM3_ESM.xlsx-Supp_Figure_1-Unnamed_15

Genes (14): BST2, CD63, CST3, EPCAM, FOLR1, HLA-A, HLA-B, HLA-C, HLA-E, S100A1, SERINC2, TIMP1, TMEM59, WFDC2
Column: 41467_2023_39985_MOESM3_ESM.xlsx-Supp_Figure_4-Supplemental_Figure_4

Paper: PMC10359421
